Paper: PMC4235437
Source: Rummagene, which extracts columns of genes from supplementary tables. Genes are given as human symbols even where the study used another organism, and not in the table's order.

Column: mjhid-6-1-e2014073.nxml--Translocations
Genes (18): CNOT3 DNMT3A ETV6 FBXW7 FLT3 IDH1 IDH2 IKZF1 IL7R JAK1 JAK3 NOTCH1 NRAS NT5C2 PHF6 PTPN2 RPL10 RPL5
